Paper: PMC10955133
Source: Rummagene, which extracts columns of genes from supplementary tables. Genes are given as human symbols even where the study used another organism, and not in the table's order.

Column: fpubh-12-1339611.nxml-Table_2-Criteria; fpubh-12-1339611.nxml-Table_8-Unnamed_0
Genes (8): C12orf57 C2 C3 C4A C5 C6 C7 C9
